Gene lists read by software from the paper's tables and supplementary files (Rummagene). Names were converted to human gene symbols, whatever the organism studied; row order is not kept.

Genes (12): CD9, CD34, CD44, THY1, ITGB1, POU5F1, CD14, PTPRC, CD38, PROM1, CD59, NT5E
Column: 1479-5876-5-57.nxml--Marker
Caption: When stable cultures were compared after 20 doublings ERC had a doubling rate of 0.8**1**  Phenotypic Characterization of ERCCD14CD34CD38CD45CD133STRO-1SSEA-4NanogCD9CD29CD59CD73CD41aCD44CD90CD105hTERTOct-4

Paper: PMC2212625
